Gene lists read by software from the paper's tables and supplementary files (Rummagene). Names were converted to human gene symbols, whatever the organism studied; row order is not kept.

Genes (5): CYP3A4 SLCO1B3 ABCG2 CYP3A5 SLCO1B1
Column: CPT-117-1303-s001.docx-4-DMET

Paper: PMC11993298
